Source: Rummagene, which extracts columns of genes from supplementary tables. Genes are given as human symbols even where the study used another organism, and not in the table's order.

Genes (1703): AAAS, AARS1, AASS, ABAT, ABCA2, ABCC9, ABCD1, ABCD4, ABHD16A, ABHD5, ACAD9, ACADM, ACADS, ACADSB, ACADVL, ACAT1, ACER3, ACO2, ACOX1, ACP5, ACSL4, ACTA2, ACTB, ACTG1, ACTL6A, ACTL6B, ACVR1, ACY1, ADA, ADAM22, ADAMTS10, ADAR, ADARB1, ADAT3, ADD1, ADD3, ADGRG1, ADK, ADNP, ADPRS, ADSL, AFF2, AFF3, AFF4, AFG2A, AFG2B, AGA, AGAP1, AGMO, AGO1, AGO2, AGPS, AGXT, AHCY, AHDC1, AHI1, AIFM1, AIMP1, AIMP2, AIPL1, AIRE, AK2, AKR1D1, AKT1, AKT3, ALAD, ALDH18A1, ALDH1A3, ALDH3A2, ALDH4A1, ALDH5A1, ALDH7A1, ALDOA, ALG1, ALG11, ALG12, ALG13, ALG14, ALG3, ALG6, ALG8, ALG9, ALKBH8, ALMS1, ALPL, ALX3, ALX4, AMER1, AMPD2, AMT, ANK2, ANK3, ANKRD11, ANKRD17, ANO5, ANTXR1, AP1B1, AP1G1, AP1S1, AP1S2, AP2M1, AP2S1, AP3B1, AP3B2, AP4B1, AP4E1, AP4M1, AP4S1, APC2, ARCN1, ARF1, ARF3, ARFGEF1, ARFGEF2, ARG1, ARHGAP35, ARHGEF9, ARID1A, ARID1B, ARID2, ARL13B, ARL14EP, ARL6, ARMC9, ARSA, ARSB, ARSL, ARV1, ARX, ASAH1, ASCC3, ASH1L, ASL, ASNS, ASPA, ASPM, ASS1, ASTN1, ASXL1, ASXL2, ASXL3, ATAD1, ATAD3A, ATG7, ATIC, ATM, ATN1, ATP11A, ATP13A2, ATP1A1, ATP1A2, ATP1A3, ATP2B1, ATP6AP1, ATP6AP2, ATP6V0A1, ATP6V0A2, ATP6V0C, ATP6V1A, ATP6V1B2, ATP7A, ATP8A2, ATP9A, ATR, ATRX, ATXN2L, AUH, AUTS2, B3GALNT2, B3GALT6, B3GLCT, B4GALNT1, B4GALT1, B4GALT7, B4GAT1, B9D1, B9D2, BAZ2B, BBS1, BBS10, BBS12, BBS2, BBS4, BBS5, BBS7, BBS9, BCAP31, BCAS3, BCKDHA, BCKDHB, BCKDK, BCL11A, BCL11B, BCOR, BCORL1, BCS1L, BICRA, BLM, BLOC1S1, BLTP1, BMP4, BOLA3, BPTF, BRAF, BRAT1, BRD4, BRF1, BRPF1, BRSK2, BRWD3, BSCL2, BSND, BTD, BUB1B, C12orf57, C2CD3, CA2, CA8, CACNA1A, CACNA1B, CACNA1C, CACNA1D, CACNA1E, CACNA1G, CACNA1H, CACNA1I, CACNA2D1, CACNA2D2, CACNA2D3, CACNB4, CAD, CAMK2A, CAMK2B, CAMK2G, CAMK4, CAMTA1, CAPN15, CAPRIN1, CAPZA2, CARS1, CARS2, CASK, CASR, CASZ1, CBL, CBS, CC2D1A, CC2D2A, CCBE1, CCDC186, CCDC22, CCDC32, CCDC47, CCDC88A, CCDC88C, CCND2, CCNK, CD96, CDC42, CDC42BPB, CDC6, CDH11, CDH2, CDK10, CDK13, CDK16, CDK19, CDK5RAP2, CDK8, CDK9, CDKL5, CDKN1C, CDON, CELF2, CELF4, CENPF, CEP104, CEP120, CEP135, CEP152, CEP290, CEP41, CEP55, CEP57, CEP63, CEP83, CEP85L, CERT1, CFAP418, CHAMP1, CHD1, CHD2, CHD3, CHD4, CHD5, CHD7, CHD8, CHKA, CHKB, CHL1, CHMP1A, CHRM1, CHST14, CIC, CIT, CKAP2L, CLCN2, CLCN3, CLCN4, CLN3, CLN5, CLN6, CLN8, CLP1, CLPB, CLTC, CNKSR2, CNNM2, CNOT1, CNOT2, CNOT3, CNPY3, CNTN4, CNTNAP1, CNTNAP2, COA8, COASY, COG1, COG4, COG5, COG6, COG7, COG8, COL4A1, COL4A2, COLEC11, COPB1, COPB2, COQ4, COQ8A, COQ9, CORO1A, COX10, COX15, COX7B, CPAP, CPE, CPLANE1, CPS1, CPSF3, CRADD, CRB2, CRBN, CREBBP, CRPPA, CSDE1, CSNK1G1, CSNK2A1, CSNK2B, CSPP1, CSTB, CTBP1, CTC1, CTCF, CTDP1, CTNNA2, CTNNB1, CTNND1, CTNND2, CTSA, CTSD, CTU2, CUL3, CUL4B, CUX1, CUX2, CWC27, CWF19L1, CYB5R3, CYC1, CYFIP2, CYP27A1, CYP2U1, D2HGDH, DAG1, DARS1, DARS2, DBT, DCAF17, DCHS1, DCPS, DCX, DDB1, DDC, DDHD2, DDOST, DDX11, DDX23, DDX3X, DDX53, DDX59, DDX6, DEAF1, DEGS1, DENND5A, DEPDC5, DHCR24, DHCR7, DHDDS, DHFR, DHPS, DHTKD1, DHX30, DHX32, DHX37, DIAPH1, DIP2A, DIP2B, DIP2C, DIS3L2, DKC1, DLAT, DLD, DLG1, DLG2, DLG3, DLG4, DLL1, DMD, DMPK, DMXL2, DNAJC12, DNAJC19, DNM1, DNM1L, DNMT3A, DNMT3B, DOCK3, DOCK6, DOCK7, DOCK8, DOHH, DOLK, DONSON, DPAGT1, DPF2, DPH1, DPH2, DPH5, DPM1, DPM2, DPM3, DPP6, DPYD, DPYS, DPYSL2, DPYSL5, DROSHA, DSCAM, DTYMK, DYM, DYNC1H1, DYNC1I2, DYRK1A, EARS2, EBF3, EBP, EDEM3, EED, EEF1A2, EEF1B2, EFTUD2, EHMT1, EIF2AK2, EIF2AK3, EIF2S3, EIF3F, EIF3G, EIF4A3, EIF5A, ELAC2, ELAVL3, ELOVL4, ELP2, EMC1, EMC10, EMG1, EML1, EMX2, ENTPD1, EP300, EPB41L1, EPG5, EPHA7, ERBB4, ERBIN, ERCC1, ERCC2, ERCC3, ERCC5, ERCC6, ERCC6L2, ERCC8, ERGIC3, ERLIN2, ERMARD, ESCO2, ETFA, ETFB, ETFDH, ETHE1, EXOC2, EXOC7, EXOSC3, EXOSC8, EXT2, EXTL3, EZH2, FAAH2, FAM111A, FAM120C, FAM20C, FAM50A, FANCA, FANCC, FANCD2, FANCE, FANCF, FANCG, FANCI, FAR1, FARS2, FARSA, FARSB, FAT4, FBRSL1, FBXL3, FBXL4, FBXO11, FBXO28, FBXO31, FBXW11, FBXW7, FCSK, FDFT1, FERRY3, FGD1, FGF12, FGF13, FGF14, FGFR2, FH, FIBP, FICD, FIG4, FKRP, FKTN, FLNA, FLVCR2, FMN2, FMR1, FOLR1, FOXG1, FOXP1, FOXP2, FOXP4, FOXRED1, FRAS1, FREM2, FRMPD4, FRRS1L, FRY, FTCD, FTO, FTSJ1, FUCA1, FUT8, GABBR2, GABRA1, GABRA2, GABRA3, GABRA5, GABRB2, GABRB3, GABRD, GABRG2, GAD1, GALC, GALE, GALNT2, GALT, GAMT, GATA6, GATAD2B, GATM, GBA1, GBA2, GCDH, GCH1, GDI1, GEMIN4, GEMIN5, GFAP, GFER, GFM1, GIGYF1, GIGYF2, GJB1, GJB3, GJC2, GK, GLB1, GLDC, GLI2, GLI3, GLIS3, GLRA2, GLS, GLUL, GLYCTK, GM2A, GMNN, GMPPA, GMPPB, GNAI1, GNAI2, GNAO1, GNAS, GNB1, GNB2, GNB5, GNE, GNPAT, GNPTAB, GNPTG, GNS, GOT2, GPAA1, GPC3, GPC4, GPSM2, GPT2, GRIA1, GRIA2, GRIA3, GRIA4, GRID2, GRIK2, GRIN1, GRIN2A, GRIN2B, GRIN2D, GRIP1, GRM1, GSS, GSX2, GTF2E2, GTF2H5, GTF3C3, GTPBP2, GTPBP3, GUSB, H1-4, H3-3A, H3-3B, H4C11, H4C3, H4C5, HACE1, HADHA, HADHB, HARS1, HAX1, HCCS, HCFC1, HCN1, HDAC4, HDAC8, HDLBP, HEATR3, HEATR5B, HECTD4, HECW2, HEPACAM, HERC1, HERC2, HESX1, HEXA, HEXB, HGSNAT, HIBCH, HID1, HINT1, HIRA, HIVEP2, HK1, HLCS, HMGB1, HMGCL, HNF1B, HNMT, HNRNPD, HNRNPH1, HNRNPH2, HNRNPK, HNRNPR, HNRNPU, HOXA1, HPD, HPDL, HPRT1, HRAS, HS2ST1, HSD17B10, HSD17B4, HSPD1, HSPG2, HTRA2, HTT, HUWE1, HYCC1, IARS1, IBA57, IDH2, IDS, IDUA, IER3IP1, IFIH1, IFT172, IFT27, IFT43, IGF1, IGF1R, IKBKG, IL1RAPL1, IL1RAPL2, ILF2, IMPDH2, INPP4A, INPP5E, INPP5K, INTS1, INTS6, IQSEC1, IQSEC2, IREB2, IRF2BPL, IRX5, ISCA2, ITFG2, ITGA7, ITPA, ITPR1, IVD, JAKMIP1, JAM3, JARID2, JMJD1C, KANSL1, KARS1, KAT2B, KAT5, KAT6A, KAT6B, KAT8, KATNAL2, KATNB1, KCNA2, KCNB1, KCNC1, KCNC3, KCND2, KCNH1, KCNJ10, KCNJ11, KCNJ6, KCNK4, KCNK9, KCNMA1, KCNN2, KCNN3, KCNQ2, KCNQ3, KCNQ5, KCNT1, KCNT2, KCTD3, KCTD7, KDM1A, KDM3B, KDM4B, KDM5B, KDM5C, KDM6A, KDM6B, KIAA0232, KIAA0586, KIDINS220, KIF11, KIF14, KIF1A, KIF21B, KIF2A, KIF5A, KIF5C, KIF7, KIFBP, KLF7, KLHL15, KLHL7, KMT2A, KMT2B, KMT2C, KMT2D, KMT2E, KMT5B, KNL1, KPTN, KRAS, L1CAM, L2HGDH, LAMA1, LAMA2, LAMB1, LAMB2, LAMC3, LAMP2, LARGE1, LARP7, LARS1, LARS2, LAS1L, LDB1, LEO1, LIAS, LIG4, LINGO1, LINGO4, LINS1, LIPT1, LIPT2, LMAN2L, LMBRD1, LMBRD2, LMNB1, LMNB2, LNPK, LONP1, LRP2, LRP5, LRPPRC, LRRC4C, LSS, LYRM7, LZTFL1, LZTR1, MAB21L1, MAB21L2, MACF1, MADD, MAF, MAGEL2, MAL, MAN1B1, MAN2B1, MANBA, MAOA, MAP1A, MAP1B, MAP2K1, MAP2K2, MAPK1, MAPK10, MAPK8IP3, MAPKAPK5, MAPRE2, MASP1, MAST1, MAT1A, MBD5, MBOAT7, MBTPS2, MCCC1, MCCC2, MCM3AP, MCOLN1, MCPH1, MDH2, MECP2, MED12, MED12L, MED13, MED13L, MED17, MED23, MED25, MED27, MEF2C, MEIS2, MET, METTL23, METTL5, MFF, MFSD2A, MFSD8, MGAT2, MICU1, MID1, MINPP1, MKKS, MKS1, MKX, MLC1, MLYCD, MMAA, MMAB, MMACHC, MMADHC, MMGT1, MMUT, MN1, MOCS1, MOCS2, MOGS, MORC2, MPDU1, MPLKIP, MPV17, MRPS22, MRPS34, MSL2, MSL3, MTFMT, MTHFR, MTHFS, MTO1, MTOR, MTR, MTRFR, MTRR, MTSS2, MVK, MYCN, MYO5A, MYT1L, NAA10, NAA15, NAA20, NACC1, NAGA, NAGLU, NAGS, NALCN, NANS, NAPB, NARS1, NBAS, NBEA, NBN, NCAPD2, NCAPG2, NCDN, NCKAP1, NCOA1, NDE1, NDP, NDST1, NDUFA1, NDUFA2, NDUFAF1, NDUFAF2, NDUFAF5, NDUFS1, NDUFS4, NDUFS7, NDUFS8, NDUFV1, NECAP1, NEDD4L, NEMF, NEU1, NEUROD2, NEXMIF, NF1, NFASC, NFIA, NFIB, NFIX, NFU1, NGLY1, NHP2, NHS, NIPBL, NKAP, NKX2-1, NLGN2, NLGN3, NLGN4X, NONO, NOVA2, NPC1, NPC2, NPHP1, NPHP3, NPRL2, NPRL3, NR2F1, NR3C2, NR4A2, NRAS, NRCAM, NRROS, NRXN1, NRXN2, NRXN3, NSD1, NSD2, NSDHL, NSRP1, NSUN2, NT5C2, NT5C3A, NTNG2, NTRK1, NTRK2, NUBPL, NUDT2, NUP107, NUP155, NUP188, NUP214, NUP62, NUP85, NUS1, NYX, OCLN, OCRL, ODAD2, ODC1, OFD1, OGDHL, OGT, OPA3, OPHN1, OSGEP, OTC, OTUD5, OTUD6B, OTX2, OXR1, P4HTM, PACS1, PACS2, PAFAH1B1, PAH, PAK1, PAK3, PALS1, PAM16, PARN, PARP6, PAX1, PAX5, PAX6, PAX8, PBX1, PC, PCCA, PCCB, PCDH12, PCDH19, PCDHGC4, PCGF2, PCNT, PCYT2, PDCD6IP, PDE10A, PDE4D, PDE6D, PDGFRB, PDHA1, PDHB, PDHX, PDP1, PDSS1, PDSS2, PDZD8, PEPD, PET100, PEX1, PEX10, PEX11B, PEX12, PEX13, PEX14, PEX16, PEX19, PEX2, PEX26, PEX3, PEX5, PEX6, PEX7, PGAP1, PGAP2, PGAP3, PGK1, PGM2L1, PGM3, PHACTR1, PHF12, PHF14, PHF2, PHF21A, PHF3, PHF6, PHF8, PHGDH, PHIP, PI4KA, PIBF1, PIDD1, PIGA, PIGB, PIGC, PIGG, PIGH, PIGK, PIGL, PIGN, PIGO, PIGP, PIGQ, PIGS, PIGT, PIGU, PIGV, PIGW, PIK3C2A, PIK3CA, PIK3R2, PISD, PITRM1, PJA1, PLA2G6, PLAA, PLCB1, PLEKHG2, PLK4, PLP1, PLPBP, PLXNA2, PMM2, PMPCA, PMPCB, PNKP, PNPLA6, PNPO, PNPT1, POGZ, POLA1, POLG, POLR1C, POLR2A, POLR3A, POLR3B, POLRMT, POMGNT1, POMGNT2, POMK, POMT1, POMT2, PORCN, POU1F1, POU3F3, PPIL1, PPM1D, PPP1CB, PPP1R12A, PPP1R15B, PPP1R21, PPP1R9B, PPP2CA, PPP2R1A, PPP2R5D, PPP3CA, PPP5C, PPT1, PQBP1, PRDM13, PRICKLE2, PRKACB, PRKAR1B, PRKD1, PRMT7, PRODH, PRPF8, PRPS1, PRR12, PRRT2, PRSS12, PRUNE1, PSAP, PSMB8, PSMC5, PSMD12, PSPH, PTCH1, PTCHD1, PTDSS1, PTEN, PTF1A, PTH1R, PTHLH, PTK7, PTPN11, PTPN23, PTPN4, PTRH2, PTRHD1, PTS, PUF60, PUM1, PURA, PUS1, PUS3, PUS7, PYCR1, PYCR2, QDPR, QRICH1, RAB11A, RAB11B, RAB14, RAB18, RAB23, RAB39B, RAB3GAP1, RAB3GAP2, RAC1, RAC3, RAD21, RAD51, RAF1, RAI1, RALA, RALGAPA1, RALGAPB, RANBP17, RAP1B, RAP1GDS1, RARB, RARS1, RARS2, RAX, RBBP8, RBM10, RBPJ, RELN, RERE, RFT1, RFX3, RFX4, RFX7, RHEB, RHOBTB2, RIC1, RIMS1, RIT1, RLIM, RMND1, RNASEH2A, RNASEH2B, RNASEH2C, RNASET2, RNF113A, RNF125, RNF13, RNF220, RNPC3, ROGDI, ROR2, RORA, RORB, RPGRIP1L, RPIA, RPL10, RPS23, RPS6KA3, RRM2B, RSPRY1, RSRC1, RTEL1, RTN4IP1, RTTN, RUSC2, RXYLT1, RYR2, SACS, SALL1, SAMD9, SAMHD1, SARS2, SATB1, SATB2, SBF1, SC5D, SCAF4, SCAMP5, SCAPER, SCN1A, SCN1B, SCN2A, SCN3A, SCN8A, SCN9A, SCO2, SCYL1, SDCCAG8, SDHA, SDHAF1, SEC31A, SEPSECS, SERAC1, SET, SETBP1, SETD1A, SETD1B, SETD2, SETD5, SFXN4, SGPL1, SGSH, SHANK2, SHANK3, SHH, SHMT2, SHOC2, SHROOM4, SIAH1, SIK1, SIL1, SIN3A, SIN3B, SIX3, SKI, SKIC3, SLC12A2, SLC12A5, SLC12A6, SLC13A5, SLC16A2, SLC17A5, SLC19A3, SLC1A1, SLC1A2, SLC1A4, SLC25A1, SLC25A12, SLC25A15, SLC25A22, SLC25A26, SLC25A38, SLC26A2, SLC27A4, SLC2A1, SLC2A2, SLC33A1, SLC35A1, SLC35A2, SLC35A3, SLC35B2, SLC35C1, SLC35D1, SLC38A3, SLC39A13, SLC39A14, SLC39A8, SLC45A1, SLC46A1, SLC4A1, SLC4A11, SLC4A4, SLC5A5, SLC5A6, SLC5A7, SLC6A1, SLC6A17, SLC6A19, SLC6A3, SLC6A8, SLC6A9, SLC9A6, SLC9A7, SLX4, SMAD3, SMAD4, SMARCA2, SMARCA4, SMARCA5, SMARCB1, SMARCC2, SMARCD1, SMARCD2, SMARCE1, SMC1A, SMC3, SMG8, SMG9, SMO, SMOC1, SMPD1, SMPD4, SMS, SNAP25, SNAP29, SNIP1, SNRPB, SNX14, SNX27, SON, SOS1, SOS2, SOX10, SOX11, SOX2, SOX3, SOX4, SOX5, SOX6, SOX9, SPART, SPAST, SPECC1L, SPEN, SPG11, SPOP, SPR, SPRED1, SPRED2, SPTAN1, SPTBN1, SPTBN2, SPTBN4, SRCAP, SRD5A3, SRGAP3, SRP54, SRPRA, SRRM2, SRSF11, SSR4, ST3GAL3, ST3GAL5, STAG1, STAG2, STAMBP, STEEP1, STIL, STRA6, STRADA, STT3A, STX1B, STXBP1, SUCLA2, SUCLG1, SUFU, SUMF1, SUOX, SUPT16H, SURF1, SUZ12, SVBP, SYN1, SYNCRIP, SYNGAP1, SYNJ1, SYP, SYT1, SZT2, TAF1, TAF13, TAF1C, TAF4, TAF6, TAF8, TANC2, TANGO2, TAOK1, TAOK2, TASP1, TAT, TBC1D20, TBC1D23, TBC1D24, TBC1D2B, TBC1D32, TBC1D7, TBCD, TBCE, TBCK, TBL1XR1, TBR1, TBX1, TCF20, TCF4, TCF7L2, TCN2, TCTN2, TCTN3, TDP2, TECPR2, TEK, TELO2, TENM3, TERT, TET3, TFE3, TGFB1, TGIF1, TH, THOC2, THOC6, THRA, THRB, THUMPD1, TIAM1, TIMM50, TKFC, TKT, TLK2, TM4SF20, TM9SF4, TMCO1, TMEM106B, TMEM165, TMEM216, TMEM222, TMEM231, TMEM237, TMEM240, TMEM63C, TMEM67, TMEM70, TMEM94, TMTC3, TMX2, TNIK, TNPO2, TNR, TNRC6B, TOE1, TOMM70, TOR1A, TP73, TPP1, TPP2, TRAF7, TRAIP, TRAK1, TRAPPC11, TRAPPC12, TRAPPC2L, TRAPPC4, TRAPPC6B, TRAPPC9, TREX1, TRIM23, TRIM8, TRIO, TRIP12, TRIT1, TRMT1, TRMT10A, TRNT1, TRPM3, TRRAP, TSC1, TSC2, TSEN15, TSEN2, TSEN34, TSEN54, TSFM, TSHB, TSHZ3, TSPAN7, TTC19, TTC5, TTC8, TTI2, TUBA1A, TUBA8, TUBB, TUBB2A, TUBB2B, TUBB3, TUBB4A, TUBG1, TUBGCP2, TUBGCP4, TUBGCP6, TUSC3, TWIST1, TWIST2, U2AF2, UBA5, UBE2A, UBE3A, UBE3B, UBE4A, UBN2, UBR1, UBR7, UBTF, UFC1, UFM1, UFSP2, UGDH, UGP2, UMPS, UNC80, UPB1, UPF1, UPF3B, UROC1, USP15, USP27X, USP7, USP9X, VAMP2, VARS1, VARS2, VEZF1, VIPAS39, VLDLR, VPS11, VPS13B, VPS33B, VPS35L, VPS41, VPS4A, VPS50, VPS51, VPS53, VRK1, WAC, WARS2, WASF1, WASHC4, WASHC5, WDFY3, WDPCP, WDR11, WDR26, WDR37, WDR4, WDR45, WDR45B, WDR62, WDR73, WDR81, WNK3, WNT1, WWOX, XPA, XPC, XRCC4, XYLT1, YARS1, YIF1B, YIPF5, YWHAG, YY1, ZBTB11, ZBTB18, ZBTB20, ZBTB24, ZBTB7A, ZC3H14, ZC4H2, ZDHHC9, ZEB2, ZFHX4, ZFP57, ZFYVE26, ZIC1, ZIC2, ZMIZ1, ZMYM2, ZMYND11, ZMYND8, ZNF142, ZNF148, ZNF292, ZNF335, ZNF407, ZNF462, ZNF526, ZNF668, ZNF699, ZNF711, ZSWIM6
Column: 13073_2023_1228_MOESM1_ESM.xlsx-Table_S2-Table_S2_Known_ASD_NDD_gene_panels
Caption: A total of **1**  Additional file 1: Table S1. Detail phenotypes of individuals with ASD, Table S2. Known ASD/NDD gene panels, Table S3. Known mtDNA pathogenic variants associated with hearing loss/Deafness at greater than 2% heteroplasmy, Table S4. Candidate dominant variants in Novel genes/regions associated with ASD

Genes (18): B4GALT1, CHD9, COPS5, CSNK1A1, DCAF17, DNAJC10, FCHO2, HDAC7, INCENP, ING5, MOV10, PRRC2C, PTOV1, RRN3, STAB2, STRIP2, SYNE3, TLN1
Column: 13073_2023_1228_MOESM1_ESM.xlsx-Table_S4-Unnamed_2

Paper: PMC10560429
